Paper: PMC9646752
Gene lists read by software from the paper's tables and supplementary files (Rummagene). Names were converted to human gene symbols, whatever the organism studied; row order is not kept.

Column: mmc5.docx-0-GeneSymbol
Caption: Multimedia component 5
Genes (64): ACTA1, ACTA2, ACTB, ACTBL2, ACTC1, ACTG1, ACTG2, ACTN1, ACTN4, ASPN, BGN, CAV1, COL11A1, COL1A1, COL1A2, COL21A1, COL3A1, COL5A1, COL5A2, COL6A1, COL6A2, COL6A3, DES, DPT, DSTN, FLNC, KRT1, KRT2, KRT7, KRT8, KRT84, LAMC1, LUM, MYH11, MYL12A, MYL12B, MYL6, MYL9, MYLK, OGN, POSTN, POTEE, POTEF, POTEI, POTEJ, PRELP, PRPH, PRSS1, SYNM, TNC, TUBA1A, TUBA1B, TUBA1C, TUBA3E, TUBA4A, TUBA4B, TUBA8, TUBB, TUBB2A, TUBB2B, TUBB3, TUBB4B, TUBB6, VIM
